Paper: PMC12902082
Source: Rummagene, which extracts columns of genes from supplementary tables. Genes are given as human symbols even where the study used another organism, and not in the table's order.

Column: 42003_2025_Article_9503.nxml-Table_1-Datasets
Genes (7): CADPS CLDN11 CPNE7 CPT2 KCNJ2 MIPOL1 RYBP

Column: 42003_2025_9503_MOESM2_ESM.pdf-1-KCNJ2
Genes (104): ABHD6 ADAMTS15 ADGRA1 ADRA2B ADSS2 ARHGAP27 ARPP21 ASPG ATP13A2 B3GLCT BHLHE40 BRSK2 C2CD2L CACHD1 CACNA2D1 CADM1 CCN1 CFAP92 CHRND CHST8 CLDN11 CLDN7 CNKSR3 COL4A6 CPNE7 CPT2 CSMD3 DBN1 DDX27 DIPK1B DLGAP2 DNALI1 DOCK9 DOK2 DUOX1 EGFLAM EGLN3 ELP3 EML6 EPB41 FADS6 FKBP6 FRMPD1 GALNT7 GPR39 GRAMD2A GRIA3 GSN HPGD HSPA1A LAPTM4A LCP1 LPL LSR MACF1 MCF2 MEF2D METTL24 MGP MIPOL1 MSI1 MST1R MXRA5 MYO5B MYO5C MYOCD NALCN NR4A1 PABPC4 PCDH11X PCDH15 PDE6A PGBD3 POU4F3 PTPRD RGS4 RNF11 RPS6KA3 RYBP SDR39U1 SETD5 SH3BP5 SHC4 SIGLEC1 SIK3 SLAMF9 SLC24A2 SLC8A1 SLFN13 SMAD3 SNAI3 SOX11 SVEP1 TENM2 TIMELESS TMEM233 TRIM39 TUBB TYRP1 USP44 VKORC1 VTI1A WDHD1 ZFYVE28
